Gene lists read by software from the paper's tables and supplementary files (Rummagene). Names were converted to human gene symbols, whatever the organism studied; row order is not kept.

Genes (959): A2M, ABCA3, ABO, ACADL, ACER1, ACOT11, ACOT12, ACOT8, ACSL6, ACSS1, ACTA1, ACTC1, ACTL6B, ACTN2, ACVR1, ACVRL1, ADAM23, ADAMTS18, ADAMTSL1, ADCY4, ADCY8, ADCYAP1, ADORA2A, ADRA1D, ADRA2B, ADRA2C, ADRB1, AEBP1, AGAP1, AGPAT2, AHSP, AIM2, AJAP1, AKR1B1, AKR7A3, ALDH1A2, ALDH1A3, ALDH5A1, ALK, ALKAL1, ALOX15, ALOX15B, ALPL, ALX4, ANGPTL2, ANGPTL5, ANKRD45, ANXA13, ANXA9, APC, APCDD1, APOBEC3C, AQP5, ARHGEF25, ARHGEF7, ARX, ASCL2, ASTN2, ATP2B2, ATP5MC2, ATP6V0C, ATP8A2, B3GAT1, B3GNT3, BARHL1, BARHL2, BATF, BBOX1, BCAN, BCHE, BCL2, BEND2, BHMT, BHMT2, BICRAL, BMP3, BNC1, BNIPL, BPI, BPIFB2, BRD4, BRS3, BRSK2, BTG3, BTG4, BTNL2, C1QTNF5, C1orf116, CA3, CACNA1A, CACNG3, CACNG5, CADPS, CAPN9, CARD11, CARTPT, CASP2, CATSPERT, CAVIN3, CBLC, CBLN4, CCDC178, CCDC181, CCDC60, CCDC8, CCDC80, CCK, CCL8, CCNA1, CCND1, CCND2, CD1B, CD1D, CD200, CD248, CD300E, CD34, CD38, CD40, CD48, CD8A, CD9, CDC42EP5, CDH26, CDH5, CDH8, CDK3, CDK5R1, CDK5R2, CDKN1C, CDKN2A, CDO1, CDX2, CFAP107, CFTR, CHGB, CHL1, CHN2, CHODL, CHRDL1, CHRDL2, CHST2, CHST3, CIDEA, CIMAP2, CKMT2, CLDN11, CLDN15, CLDN16, CLDN6, CLDN9, CLEC11A, CLIP3, CLIP4, CMTM2, CMTM5, CNN1, CNRIP1, CNTN2, CNTN4, CNTNAP2, CNTNAP3, COL11A2, COL15A1, COL1A2, COL23A1, COL4A1, COL5A2, COL6A2, COL6A3, CORIN, COX7A1, CPA1, CPLX2, CPNE8, CPT1C, CPXM1, CPXM2, CR1, CRABP1, CRCT1, CRHR2, CRISP2, CRMP1, CRYBA2, CSMD3, CSRNP1, CSTA, CTIF, CTNNAL1, CTPS1, CTSA, CTSE, CTSG, CUBN, CUL7, CX3CL1, CXCL1, CXCL12, CXCL2, CXCL6, CYB5R3, CYGB, CYP24A1, CYP3A43, CYTL1, CYYR1, DAB1, DAPP1, DCAF12L1, DCC, DDAH2, DDR1, DDR2, DDX49, DEFA1, DEFB103A, DEFB118, DEFB119, DEFB132, DEGS1, DENND2D, DES, DGKI, DIO1, DIO3, DLK1, DLX5, DMBT1, DNAJC5B, DNAJC6, DNASE1L2, DNM3, DOCK2, DOK5, DPH1, DPP4, DPYS, DPYSL5, DRD1, DRD5, DSC3, DSE, DYDC1, DYRK3, EBF1, ECM1, EDN3, EDNRB, EEF1A2, EFCAB3, EFEMP1, EFNA2, EFNA3, EGFR, EGR2, EHF, ELN, EMILIN1, EMILIN2, ENPP2, EOMES, EPB41L1, EPDR1, EPHA10, EPHA5, EPO, ESX1, ETS1, EVX1, EXOC6, EYA4, F2RL3, FABP3, FABP5, FAIM2, FAM107A, FAM135B, FAM193A, FAM20A, FAM222A, FAM43B, FAM89A, FAXDC2, FBN1, FBN2, FBXL22, FBXO17, FBXO39, FBXW10, FCER1A, FCRL3, FERD3L, FEZ1, FFAR3, FGF10, FGF17, FGF2, FGF6, FGFR1, FLG, FLI1, FLRT2, FLT4, FMO2, FNDC7, FOLR1, FOXA2, FOXB1, FOXD3, FOXE3, FOXF1, FOXF2, FOXG1, FOXJ1, FOXL1, FOXL2, FSD1, FSHB, FSTL1, FUT1, FUT2, FUT5, FZD10, FZD2, GABBR2, GABRB1, GABRR1, GAD2, GAL3ST3, GALNT17, GALNTL5, GALR1, GALR2, GAMT, GAS7, GATA4, GATAD2B, GBX2, GCM2, GDA, GDAP1L1, GDF10, GDF5, GDF7, GDPD5, GGT5, GHDC, GHSR, GIPC2, GJA5, GJD2, GLP1R, GNA13, GNG4, GPC2, GPLD1, GPM6B, GPR143, GPR150, GPR180, GPR25, GPR27, GPR6, GPR83, GPX7, GRB7, GREM1, GRIA1, GRIA4, GRID2, GRIN3A, GRM1, GRM6, GRM7, GRP, GSC2, GSDME, GSTM5, GSTP1, GUCY2D, GYPC, H1-1, H4C13, H4C6, HAAO, HAND1, HAND2, HAPLN4, HBA1, HBA2, HBQ1, HCN1, HCN4, HDAC9, HDC, HES6, HEYL, HHIP, HHIPL1, HLA-G, HMGCL, HNF1B, HOXA1, HOXA11, HOXA13, HOXA4, HOXA7, HOXA9, HOXB13, HOXB8, HOXD10, HOXD11, HOXD12, HOXD13, HOXD9, HPSE2, HS3ST2, HSPA12B, HSPA2, HSPB6, HTR1B, HTR2C, HTR7, HTRA3, HYAL4, ICAM4, ID4, IFFO1, IGF1, IGF2BP1, IGFBP7, IHH, IL11RA, IL15RA, IL1A, IL20, IL22RA2, IL4I1, INA, INPP5B, IRAG1, IRAK3, IRF4, IRF6, IRF8, ISL1, ISLR, ITGA4, ITGA8, IVL, IYD, IZUMO1, IZUMO2, JAM3, JPH3, JPH4, KCNA1, KCNA3, KCNA4, KCNA5, KCNA6, KCNAB2, KCNAB3, KCNB2, KCNC1, KCNC3, KCNC4, KCNE3, KCNG3, KCNH4, KCNH7, KCNH8, KCNIP1, KCNJ2, KCNK12, KCNN3, KCNS2, KCTD8, KIF12, KIF5A, KISS1, KL, KLF14, KLF3, KLHL1, KLHL21, KLHL34, KLK15, KRT1, KRT16, KRT19, KRT4, KRT72, KRT8, KRTAP8-1, L2HGDH, L3MBTL4, LACTB, LAMA1, LAMA2, LAMC2, LARP1, LCAT, LCE3C, LCE3D, LCP1, LEP, LHCGR, LHX1, LHX3, LIMD2, LIMS3, LIN28A, LPA, LPL, LRFN5, LRRC15, LRRC17, LRRC3, LRRFIP1, LRRN3, LRRTM1, LSAMP, LTC4S, LY75, LYN, LYPD5, MACF1, MACROH2A1, MAGEA1, MAGEB6, MAGI2, MAMDC2, MAPK13, MAPK4, MAPRE3, MB, MCAM, MEGF11, MERTK, MFSD1, MMP2, MMP26, MORC1, MPI, MRGPRF, MSC, MSX1, MT3, MTNR1B, MUC1, MYF5, MYH1, MYH4, MYL9, MYLK, MYO16, MYOD1, MYT1, NBL1, NBPF15, NDRG2, NEBL, NEFH, NEFM, NELL1, NETO1, NEUROD1, NEUROG1, NEUROG3, NFAM1, NGB, NID2, NINJ2, NIPSNAP1, NKX6-1, NKX6-2, NLRP6, NMBR, NOL10, NOS1, NOVA2, NOX4, NOXA1, NPAS4, NPR2, NPR3, NPTX2, NPY, NR2E1, NRIP2, NRM, NRN1, NRSN1, NTF3, NTSR1, NUAK1, NUMA1, OLFML1, OLIG2, OLIG3, ONECUT2, OPRM1, OR10A5, OR12D2, OR2S2, OTOP1, OXT, P2RY13, P2RY6, PABPC5, PAK5, PAM, PAQR9, PARP12, PATE2, PAX3, PAX5, PAX7, PAX9, PCDH12, PCDH8, PCDHB15, PCDHGA12, PCDHGB4, PCDHGB7, PCOLCE, PCSK1, PDE1C, PDE4C, PDE4DIP, PDE9A, PDGFRB, PDLIM2, PDPK1, PDPN, PDX1, PEAK3, PENK, PGC, PGLYRP1, PGLYRP3, PHACTR3, PHLDA1, PHLDB1, PHOX2A, PIR, PITPNM2, PIWIL1, PKDREJ, PKP1, PLA2G2A, PLAT, PLAU, PLCD1, PLD5, PLEKHS1, PLLP, PLS3, PLSCR4, PODN, POMC, POPDC1, POU3F1, POU3F2, POU3F3, POU4F1, POU4F2, POU4F3, PPFIA2, PPIE, PPP1R14A, PPP1R14C, PPP1R17, PPP1R2, PPP3R2, PRAC1, PRAP1, PRB4, PRDM14, PRDM16, PREX2, PRG3, PRKAR1B, PRKCB, PRKCG, PRKCQ, PRKG2, PRLHR, PROCA1, PROX1, PRR3, PRRT1, PRSS1, PRSS55, PRX, PSCA, PSKH2, PTF1A, PTGDR, PTGS2, PTH2R, PTPN6, PTPRN, PTPRN2, PTPRO, PTPRR, PYGM, QRFPR, RAB11FIP4, RAB22A, RAB31, RAB37, RAB4A, RARRES2, RASGRF2, RASGRP3, RASSF1, RASSF2, RASSF5, RAX, RBP1, RCN3, RECK, REEP6, REG3A, RELB, RELN, RFTN2, RFX4, RGN, RGPD5, RGS17, RGS7, RIMBP2, RIMS3, RNASE3, RNH1, RRAD, RSPH9, RSPO2, RTEL1, RUNDC3A, RUNX3, RUSC2, RXFP3, RYR2, S100A5, SACK1A, SALL3, SARM1, SCARA3, SCARF2, SCG5, SCGB1D1, SCGB2A1, SCGB2A2, SCGN, SCN2B, SCNN1B, SCOC, SCRG1, SCRT1, SCTR, SCUBE3, SEC31B, SERPINA12, SERPINB12, SERPINB5, SERPING1, SFRP1, SFRP2, SFRP4, SFRP5, SFT2D3, SGCD, SH3GL2, SH3TC2, SHANK2, SIGLEC7, SIPA1, SIRPB2, SIRPD, SIX6, SLC10A4, SLC13A5, SLC18A3, SLC19A1, SLC19A3, SLC1A2, SLC22A16, SLC22A2, SLC22A3, SLC24A2, SLC25A10, SLC2A10, SLC2A14, SLC2A2, SLC2A3, SLC35F3, SLC35G2, SLC38A4, SLC43A3, SLC44A4, SLC4A11, SLC5A7, SLC6A1, SLC6A12, SLC6A15, SLC6A2, SLC6A3, SLC7A3, SLC8A2, SLC9A3, SLIT2, SMOC1, SMOC2, SNCAIP, SNN, SOAT2, SOX1, SOX11, SOX14, SOX17, SOX21, SOX7, SOX8, SPACA3, SPAG6, SPARCL1, SPDEF, SPDYA, SPIB, SPOCK2, SPON1, SPP2, SRD5A2, SRI, SST, SSTR4, SSTR5, SSUH2, ST6GAL1, ST6GAL2, ST8SIA2, ST8SIA5, STAC, STAC2, STAR, STC2, STK33, STON2, STS, STX1B, SULT2A1, SV2A, SYCP2, SYN2, SYNDIG1, SYNGR1, SYT5, SYT6, TAC1, TACR2, TACR3, TAL1, TAS2R13, TBX19, TBX2, TBX20, TBX21, TBXT, TCERG1L, TCF15, TCL1A, TF, TFF1, THBS4, THRB, TIGIT, TIMM10B, TIMP3, TINAG, TLR7, TLX2, TLX3, TMC2, TMCO5A, TMEFF1, TMEM130, TMEM204, TMEM35A, TMEM74, TMPRSS6, TNFRSF10D, TNFRSF1B, TNFRSF8, TNFSF18, TNNI3, TOX2, TP73, TRH, TRHDE, TRIP10, TRPC5, TRPM3, TSPAN16, TSPYL5, TTC22, TUBB6, TXNDC15, UAP1L1, UBD, UCHL1, UCK1, UGT3A1, UGT3A2, UTF1, VAX1, VGLL2, VIPR2, VSX1, VWC2, VXN, WFDC13, WFDC6, WFIKKN2, WNT2, WRAP73, WRN, WT1, XAF1, XDH, ZFP41, ZFP42, ZHX3, ZKSCAN7, ZNF154, ZNF177, ZNF22, ZNF300, ZNF366, ZNF385D, ZNF445, ZNF454, ZNF532, ZNF540, ZNF541, ZNF560, ZNF574, ZNF660, ZNF662, ZNF667, ZNF677, ZNF710, ZNF80, ZNF804A, ZSCAN12
Column: 40064_2016_2235_MOESM1_ESM.xlsx-Table_S1-SYMBOL

Genes (361): ABCA3, ACOT11, ACOT8, ACTA1, ACVR1, ADCY4, ADORA2A, AHSP, AJAP1, ALDH1A2, ALDH1A3, ALKAL1, ALOX15B, ANGPTL2, APCDD1, ARHGEF25, ATP5MC2, ATP6V0C, ATP8A2, BARHL2, BCAN, BHMT, BNC1, BPI, BTG3, C1QTNF5, CA3, CADPS, CARTPT, CASP2, CATSPERT, CCDC181, CCDC80, CCNA1, CCND1, CD1B, CD248, CD38, CD40, CD9, CDH5, CDKN2A, CDO1, CDX2, CHN2, CHST3, CLDN11, CLDN15, CLDN6, CLIP4, CLMP, CMTM5, COL11A2, COL1A2, CORIN, COX7A1, CPLX2, CR1, CRCT1, CSRNP1, CTPS1, CTSA, CUL7, CXCL6, CYGB, CYP24A1, CYTL1, DAB1, DCC, DDAH2, DDR2, DEFB118, DEFB119, DEGS1, DENND2D, DES, DGKI, DNAJC5B, DNAJC6, DNASE1L2, DNM3, DPP4, DPYS, DSE, EDNRB, EFNA2, ELN, EOMES, EPO, EVX1, F2RL3, FAIM2, FAM107A, FAM135B, FAM222A, FAM43B, FAXDC2, FBN1, FBN2, FBXL22, FBXW10, FERD3L, FGFR1, FLRT2, FLT4, FOLR1, FOXD3, FOXG1, FOXL2, FSD1, FUT5, GALR1, GALR2, GAS7, GATA4, GDA, GDAP1L1, GDF10, GDF5, GHDC, GHSR, GIPC2, GNG4, GPC2, GPLD1, GPM6B, GPR180, GREM1, GRIA1, GRIA4, GRM7, GUCY2D, H1-1, HAND2, HBQ1, HCN1, HCN4, HEYL, HHIPL1, HLA-G, HOXA1, HOXA4, HOXA7, HOXA9, HOXD11, HSPA12B, HSPA2, HSPB6, HTR1B, ICAM4, IGF2BP1, IHH, IL20, IL4I1, INA, INPP5B, IRAG1, IRAK3, ISL1, ISLR, KCNA3, KCNC1, KCNC3, KCNC4, KCNE3, KCNG3, KCNS2, KIF12, KISS1, KL, KRT4, LAMA2, LCP1, LEP, LHX1, LRRC17, LRRFIP1, LRRN3, LTC4S, LYPD5, MACROH2A1, MAMDC2, MAPK13, MCAM, MEGF11, MFSD1, MMP2, MORC1, MPI, MTNR1B, MUC1, MYO16, MYOD1, MYT1, NDRG2, NEBL, NEFM, NETO1, NID2, NOX4, NPTX2, NPY, NR2E1, NRIP2, NRM, NRN1, NUAK1, ONECUT2, OR2S2, PABPC5, PAQR9, PATE2, PAX3, PAX7, PCDH8, PCDHB15, PCDHGA12, PCDHGB7, PCSK1, PDE4C, PDE9A, PDGFRB, PDLIM2, PENK, PHOX2A, PIR, PLD5, PLSCR4, PODN, POPDC1, POU3F1, POU3F3, POU4F1, POU4F2, POU4F3, PPIE, PPP1R2, PPP3R2, PRAC1, PRB4, PRDM14, PRKCB, PRKCG, PRKG2, PRLHR, PROCA1, PRR3, PRRT1, PRSS55, PSKH2, PTGDR, PTPRN, PTPRN2, PTPRO, RARRES2, RASGRP3, RASSF2, RAX, RBP1, RCN3, RECK, REG1B, REG3A, RELB, RFTN2, RGPD5, RIMS3, RNASE3, RSPH9, RTEL1, RUNX3, SALL3, SCARA3, SCARF2, SCG5, SCGB2A2, SCN2B, SCOC, SCUBE3, SERPINB12, SERPING1, SFRP1, SFRP2, SFRP5, SH3TC2, SHANK2, SIX6, SLC18A3, SLC19A1, SLC22A2, SLC22A3, SLC24A2, SLC2A10, SLC2A14, SLC2A3, SLC35G2, SLC4A11, SLC5A7, SLC8A2, SLC9A3, SMOC2, SOX14, SOX17, SOX21, SPAG6, SPARCL1, SPOCK2, SPP2, SST, ST6GAL1, STAR, STS, STX1B, SULT2A1, SYN2, TAC1, TAS2R13, TBX19, TBX2, TBX20, TBXT, TCL1A, TFF1, TLX3, TMPRSS6, TNFRSF10D, TNFRSF1B, TNFSF18, TOX2, TP73, TRH, TRIP10, TRPC5, TSPYL5, TTC22, TUBB6, TXNDC15, UAP1L1, UBD, UCHL1, UGT3A1, UGT3A2, UTF1, VWC2, WNT2, WRAP73, WT1, XAF1, ZFP41, ZNF177, ZNF22, ZNF385D, ZNF445, ZNF454, ZNF540, ZNF541, ZNF560, ZNF677, ZNF710, ZNF80, ZSCAN12
Column: 40064_2016_2235_MOESM1_ESM.xlsx-Table_S2-SYMBOL

Genes (1683): A2M, AADAT, ABCA3, ABCC4, ABCG2, ABO, ACADL, ACE, ACER1, ACOT11, ACOT12, ACOT8, ACOX2, ACSL6, ACSS1, ACTA1, ACTC1, ACTL6B, ACTN2, ACVR1, ACVRL1, ADAM12, ADAM23, ADAMTS1, ADAMTS18, ADAMTS2, ADAMTS5, ADAMTS8, ADAMTSL1, ADAMTSL2, ADAP2, ADCY10, ADCY4, ADCY8, ADCYAP1, ADCYAP1R1, ADD2, ADGRA2, ADGRG1, ADIPOQ, ADORA2A, ADRA1A, ADRA1D, ADRA2B, ADRA2C, ADRB1, ADRB3, AEBP1, AGAP1, AGPAT2, AGR2, AHSP, AIM2, AJAP1, AKAP12, AKR1B1, AKR1C4, AKR7A3, ALDH1A2, ALDH1A3, ALDH1L1, ALDH5A1, ALK, ALKAL1, ALOX12, ALOX15, ALOX15B, ALPL, ALX4, AMN, ANGPTL2, ANGPTL5, ANKLE1, ANKRD45, ANXA13, ANXA4, ANXA9, AOC2, AOX1, AP2A2, APC, APC2, APCDD1, APOBEC3C, APOBEC3G, AQP3, AQP5, ARAP3, ARHGAP15, ARHGDIG, ARHGEF25, ARHGEF7, ARPP21, ARX, ASCL1, ASCL2, ASPHD1, ASRGL1, ASTN1, ASTN2, ATP2B2, ATP5MC2, ATP6V0C, ATP8A2, ATP8B1, ATP8B2, ATXN10, B3GAT1, B3GNT3, B3GNT4, B3GNT5, BACE2, BARHL1, BARHL2, BATF, BBOX1, BCAN, BCAR1, BCAS1, BCAT1, BCHE, BCL10, BCL11A, BCL11B, BCL2, BDNF, BEND2, BHLHE22, BHMT, BHMT2, BICRAL, BMP2, BMP3, BMP4, BMP7, BMP8A, BMPER, BNC1, BNIPL, BPI, BPIFA1, BPIFB2, BRD4, BRS3, BRSK2, BSCL2, BTG3, BTG4, BTNL2, BUB3, C1QL1, C1QTNF5, C1S, C1orf116, C1orf35, C1orf52, C1orf54, C22orf23, C22orf31, C3, C6orf118, CA3, CA4, CABP7, CABS1, CACHD1, CACNA1A, CACNA1G, CACNG3, CACNG5, CADPS, CALCA, CALY, CAMK4, CAPN9, CARD11, CARTPT, CASP2, CASP8, CATSPERT, CAV1, CAVIN3, CBLC, CBLN4, CBR1, CBS, CCDC106, CCDC177, CCDC178, CCDC181, CCDC197, CCDC3, CCDC60, CCDC63, CCDC8, CCDC80, CCK, CCL8, CCNA1, CCND1, CCND2, CD1B, CD1C, CD1D, CD1E, CD200, CD248, CD300E, CD300LB, CD300LG, CD34, CD38, CD40, CD48, CD5L, CD70, CD8A, CD8B, CD9, CDC14B, CDC42EP5, CDH13, CDH22, CDH26, CDH5, CDH6, CDH7, CDH8, CDH9, CDHR1, CDK3, CDK5R1, CDK5R2, CDKL2, CDKN1C, CDKN2A, CDO1, CDX2, CELSR3, CEP15, CES5A, CFAP100, CFAP107, CFAP45, CFTR, CHAD, CHAT, CHGA, CHGB, CHI3L1, CHL1, CHN2, CHODL, CHRDL1, CHRDL2, CHRFAM7A, CHRNA4, CHRNB1, CHST13, CHST2, CHST3, CHST6, CIAO1, CIDEA, CILP2, CIMAP2, CKB, CKMT2, CLCA1, CLDN11, CLDN15, CLDN16, CLDN6, CLDN9, CLEC10A, CLEC11A, CLEC2A, CLEC4G, CLIP3, CLIP4, CLMP, CMTM2, CMTM5, CNFN, CNMD, CNN1, CNR2, CNRIP1, CNTN1, CNTN2, CNTN4, CNTNAP2, CNTNAP3, COL11A2, COL12A1, COL14A1, COL15A1, COL16A1, COL19A1, COL1A2, COL23A1, COL2A1, COL4A1, COL5A1, COL5A2, COL5A3, COL6A2, COL6A3, COL7A1, COL9A3, COLEC12, CORIN, COX7A1, CPA1, CPLX2, CPNE6, CPNE7, CPNE8, CPNE9, CPT1B, CPT1C, CPVL, CPXM1, CPXM2, CR1, CRABP1, CRB1, CRCT1, CRH, CRHR2, CRIP3, CRISP2, CRISPLD2, CRLF1, CRMP1, CRYBA2, CRYGC, CSF1R, CSMD1, CSMD2, CSMD3, CSRNP1, CSTA, CTIF, CTNNAL1, CTPS1, CTSA, CTSE, CTSG, CTTNBP2, CUBN, CUL7, CUX2, CX3CL1, CXCL1, CXCL12, CXCL14, CXCL2, CXCL5, CXCL6, CYB5R2, CYB5R3, CYGB, CYP21A2, CYP24A1, CYP26B1, CYP3A43, CYP7B1, CYTL1, CYYR1, DAB1, DAPK1, DAPP1, DCAF12L1, DCANP1, DCC, DDAH2, DDR1, DDR2, DDX49, DEFA1, DEFB103A, DEFB118, DEFB119, DEFB132, DEGS1, DENND2D, DES, DGKG, DGKI, DGKZ, DIO1, DIO3, DIRAS1, DIRAS3, DKK2, DKK3, DLK1, DLX5, DMBT1, DMRT1, DMRT2, DMRT3, DNAH5, DNAH9, DNAJC5B, DNAJC6, DNASE1L2, DNM3, DOCK2, DOCK3, DOK1, DOK5, DPH1, DPP4, DPYS, DPYSL4, DPYSL5, DRC2, DRD1, DRD2, DRD4, DRD5, DSC3, DSE, DYDC1, DYNC1I1, DYNLT5, DYRK3, DZIP1, EBF1, EBF3, ECM1, EDIL3, EDN3, EDNRB, EEF1A2, EFCAB3, EFEMP1, EFEMP2, EFNA2, EFNA3, EGFL6, EGFR, EGR2, EHF, ELAVL2, ELAVL3, ELF3, ELMO1, ELN, ELOVL3, EMILIN1, EMILIN2, EMILIN3, EML1, EMX2, ENPP2, ENTPD1, EOMES, EPB41L1, EPDR1, EPHA1, EPHA10, EPHA4, EPHA5, EPHB1, EPHX3, EPO, EPSTI1, EREG, ERG, ESX1, ETNK2, ETS1, ETV1, EVI2B, EVX1, EXOC6, EXTL1, EYA4, F2R, F2RL3, FABP5, FADS2, FAIM2, FAM107A, FAM107B, FAM163A, FAM174C, FAM193A, FAM20A, FAM222A, FAM43B, FAM78A, FAM89A, FAXDC2, FBLN2, FBN1, FBN2, FBXL22, FBXO17, FBXO2, FBXO39, FBXO6, FBXW10, FCER1A, FCN2, FCRL2, FCRL3, FERD3L, FERMT1, FES, FEZ1, FEZF2, FFAR3, FGF10, FGF11, FGF19, FGF2, FGF3, FGF4, FGF5, FGF6, FGFR1, FGG, FKBP1B, FLG, FLI1, FLRT2, FLT1, FLT4, FMNL1, FMO2, FNDC7, FOLR1, FOSL1, FOXA2, FOXB1, FOXD3, FOXE1, FOXE3, FOXF1, FOXF2, FOXG1, FOXJ1, FOXL1, FOXL2, FOXQ1, FOXS1, FPR2, FRMPD4, FSD1, FSHB, FST, FSTL1, FUOM, FURIN, FUT1, FUT2, FUT5, FUT9, FXYD3, FZD10, FZD2, FZD9, GABBR2, GABRA4, GABRB1, GABRB2, GABRG2, GABRR1, GAD2, GAL3ST3, GAL3ST4, GALNT17, GALNTL5, GALR1, GALR2, GAMT, GAP43, GAPDHS, GAS6, GAS7, GATA4, GATA5, GATAD2B, GBP4, GBX2, GCM2, GDA, GDAP1L1, GDF10, GDF3, GDF5, GDF7, GDPD5, GFI1, GFPT2, GGT5, GHDC, GHSR, GIMAP5, GIPC2, GJA4, GJA5, GJB2, GJD2, GLIS3, GLP1R, GLT1D1, GNA13, GNAS, GNG4, GPC2, GPC6, GPD2, GPLD1, GPM6B, GPR142, GPR143, GPR150, GPR180, GPR25, GPR26, GPR27, GPR6, GPR62, GPR75, GPR83, GPR87, GPR88, GPRASP1, GPRASP3, GPX3, GPX7, GRB7, GREM1, GRIA1, GRIA4, GRID2, GRIK1, GRIN1, GRIN2A, GRIN3A, GRM1, GRM6, GRM7, GRP, GSC2, GSDME, GSTM2, GSTM5, GSTP1, GSX1, GSX2, GTSF1L, GUCY2D, GYPC, H1-1, H2AC15, H2BC17, H3C3, H3C4, H3C6, H4C13, H4C6, HAAO, HABP2, HAND1, HAND2, HAPLN4, HBA1, HBA2, HBEGF, HBQ1, HCK, HCN1, HCN4, HCRTR2, HDAC10, HDC, HES6, HEYL, HHATL, HHEX, HHIP, HHIPL1, HHIPL2, HJV, HLA-E, HLA-G, HLF, HMGCL, HNF1B, HOXA1, HOXA11, HOXA13, HOXA4, HOXA7, HOXA9, HOXB13, HOXB2, HOXB4, HOXB8, HOXB9, HOXC5, HOXC8, HOXD10, HOXD11, HOXD12, HOXD13, HOXD9, HPCA, HPSE2, HRH3, HS3ST2, HS3ST3A1, HSPA12B, HSPA2, HSPB6, HSPBP1, HTATIP2, HTN1, HTR1B, HTR2C, HTR4, HTR5A, HTR6, HTR7, HTRA3, HYAL4, ICAM4, ICAM5, ID4, IFFO1, IFNG, IGF1, IGF2, IGF2BP1, IGF2BP2, IGFBP3, IGFBP7, IHH, IL11RA, IL15RA, IL18RAP, IL1A, IL20, IL22RA2, IL4I1, ILDR1, INA, INPP5B, INSM2, INSRR, IRAG1, IRAK3, IRF4, IRF6, IRF8, ISL1, ISLR, ISM2, ITGA1, ITGA11, ITGA4, ITGA8, ITGA9, ITGB3, ITGBL1, ITM2A, IVL, IYD, IZUMO1, IZUMO2, JAM2, JAM3, JPH3, JPH4, KANK2, KCNA1, KCNA3, KCNA4, KCNA5, KCNA6, KCNAB2, KCNAB3, KCNB1, KCNB2, KCNC1, KCNC2, KCNC3, KCNC4, KCND3, KCNE3, KCNG3, KCNH4, KCNH7, KCNH8, KCNIP1, KCNJ10, KCNJ2, KCNJ6, KCNK12, KCNK13, KCNK17, KCNK3, KCNK9, KCNN2, KCNN3, KCNQ1, KCNQ2, KCNQ3, KCNS2, KCNT2, KCNV1, KCTD12, KCTD14, KCTD8, KDELR2, KHDRBS2, KIF12, KIF1A, KIF5A, KIFC3, KIRREL1, KIRREL2, KISS1, KIT, KL, KLB, KLC1, KLF1, KLF14, KLF3, KLHL1, KLHL21, KLHL34, KLK10, KRT1, KRT16, KRT19, KRT23, KRT4, KRT7, KRT72, KRT8, KRT86, KRTAP13-3, KRTAP15-1, KRTAP8-1, L2HGDH, L3MBTL4, LACTB, LAD1, LAMA1, LAMA2, LAMA4, LAMC2, LAMP5, LARP1, LBX1, LCAT, LCE3A, LCN15, LCP1, LDB2, LDHC, LEFTY2, LEP, LGI1, LGR5, LHCGR, LHX1, LHX2, LHX3, LHX5, LIMD2, LIMK1, LIMS3, LIN28A, LIPE, LMAN1L, LMOD1, LMX1A, LPA, LPL, LRAT, LRFN5, LRPAP1, LRRC17, LRRC3, LRRC3B, LRRFIP1, LRRN3, LRRTM1, LSAMP, LTC4S, LTK, LTV1, LY75, LYL1, LYN, LYPD5, MACF1, MACROH2A1, MADCAM1, MAGEB6, MAGI2, MAL, MAMDC2, MAPK13, MAPK4, MAPRE3, MARCHF1, MARCKS, MATK, MB, MCAM, MCF2, MCF2L2, ME1, MECOM, MED13L, MEGF10, MEGF11, MEP1A, MERTK, MEST, MFAP4, MGAT1, MGMT, MICAL1, MICU3, MIXL1, MKX, MME, MMP14, MMP19, MMP2, MMP25, MOS, MOV10L1, MOXD1, MPG, MPI, MRGPRF, MSC, MSX1, MT3, MTCL1, MTNR1A, MTNR1B, MUC17, MX2, MYF5, MYH1, MYH4, MYL9, MYLK, MYO16, MYO3A, MYOD1, MYT1, NAALAD2, NALCN, NANOS1, NAP1L3, NBL1, NBPF15, NCALD, NCAM2, NDRG2, NDRG4, NDUFS2, NEBL, NECAB2, NEFH, NEFM, NELL1, NES, NETO1, NETO2, NEUROD1, NEUROD2, NEUROG1, NEUROG3, NFAM1, NFASC, NFATC2, NFATC3, NGB, NGF, NIBAN1, NID2, NINJ2, NIPSNAP1, NKX2-1, NKX2-5, NKX6-1, NKX6-2, NLRP6, NMBR, NNMT, NOL10, NOS1, NOVA2, NOX4, NOXA1, NPAS1, NPAS4, NPBWR1, NPR2, NPR3, NPTX1, NPTX2, NPY, NPY5R, NR0B1, NR2E1, NRG1, NRIP2, NRM, NRN1, NRSN1, NSG1, NT5E, NTF3, NTN3, NTNG2, NTRK3, NTSR1, NUAK1, NUCB1, NUMA1, OCA2, ODAD2, ODF2, OGDHL, OLFM2, OLFML1, OLIG2, OLIG3, ONECUT2, OPRK1, OPRM1, OR10A5, OR10J1, OR12D2, OR12D3, OR2S2, OR6A2, OSR1, OTOP1, OTOP3, OTOR, OTP, OTX2, OXCT2, OXT, P2RX5, P2RY10, P2RY13, P2RY6, P4HA3, PABPC5, PACSIN1, PAK2, PAK5, PALM, PALM2AKAP2, PAM, PAQR9, PARP12, PATE2, PAX3, PAX5, PAX7, PAX9, PBX4, PCDH12, PCDH8, PCDHA13, PCDHAC1, PCDHB1, PCDHB15, PCDHB2, PCDHB5, PCDHGA12, PCDHGB4, PCDHGB7, PCOLCE, PCOLCE2, PCSK1, PDCD1, PDE1C, PDE4B, PDE4C, PDE4DIP, PDE8B, PDE9A, PDGFD, PDGFRA, PDGFRB, PDK4, PDLIM2, PDLIM4, PDPK1, PDPN, PDX1, PEAK3, PEG10, PENK, PEX5L, PF4V1, PGAP4, PGC, PGF, PGLYRP1, PGLYRP3, PGM5, PGRMC1, PHACTR3, PHLDA1, PHLDA3, PHLDB1, PHOX2A, PHYHIPL, PIK3C2A, PITPNM2, PIWIL1, PKDREJ, PKHD1, PKP1, PLA2G1B, PLA2G2A, PLA2G3, PLA2G7, PLAAT5, PLAC1, PLAT, PLAU, PLCD1, PLCZ1, PLD5, PLEKHA4, PLEKHB1, PLEKHS1, PLPP7, PLPPR4, PLS3, PLSCR4, PLTP, PLXDC1, PODN, POMC, POPDC1, POU3F1, POU3F2, POU3F3, POU3F4, POU4F1, POU4F2, POU4F3, PPARG, PPEF1, PPFIA2, PPIE, PPP1R14A, PPP1R14C, PPP1R16B, PPP1R1B, PPP1R2, PPP3R2, PRAC1, PRAP1, PRB2, PRB4, PRDM12, PRDM14, PRDM16, PREX2, PRG2, PRG3, PRKAR1B, PRKCB, PRKCG, PRKCQ, PRKG2, PRLHR, PRLR, PRMT8, PROCA1, PROK2, PROM2, PROX1, PRPH, PRR3, PRRT1, PRRX1, PRRX2, PRSS1, PRSS2, PRSS50, PRSS55, PRX, PSCA, PSD, PSKH2, PTF1A, PTGDR, PTGFR, PTGS1, PTGS2, PTH2R, PTN, PTPN6, PTPRN, PTPRN2, PTPRO, PTPRR, PTPRT, PUS7L, PXDC1, PYCARD, PYGM, PYY, QRFPR, RAB11FIP4, RAB22A, RAB31, RAB34, RAB36, RAB37, RAB4A, RAB5C, RANBP1, RARRES2, RASGRF1, RASGRF2, RASGRP2, RASGRP3, RASIP1, RASL10A, RASL10B, RASL12, RASSF2, RASSF5, RASSF6, RAX, RBBP8NL, RBFOX1, RBFOX2, RBP1, RBP4, RBPJL, RCBTB2, RCN3, RCSD1, RECK, REEP6, REG1B, REG3A, RELB, RELN, REM1, RERG, RETNLB, RFLNA, RFTN2, RFX4, RGN, RGPD5, RGS1, RGS17, RGS7, RHOJ, RIC3, RIMBP2, RIMS3, RIN2, RNASE3, RNH1, RORA, RPL31, RPRM, RRAD, RRAGD, RSPH9, RSPO2, RTEL1, RUFY3, RUNDC3A, RUNX1, RUNX1T1, RUNX3, RUSC2, RXFP3, RYR1, RYR2, S100A14, S100A16, S100A3, S100A5, SACK1A, SALL1, SALL3, SARM1, SCARA3, SCARA5, SCARF2, SCG3, SCG5, SCGB1D1, SCGB2A1, SCGB2A2, SCGN, SCN2B, SCN3B, SCN4B, SCNN1B, SCOC, SCP2D1, SCRG1, SCRT1, SCRT2, SCTR, SCUBE1, SCUBE3, SEC14L3, SEC31B, SEC61A2, SECTM1, SEMA3B, SEMA4A, SERPINA12, SERPINB12, SERPINB5, SERPINB9, SERPINE2, SERPINF1, SERPINF2, SERPING1, SFRP1, SFRP2, SFRP4, SFRP5, SFT2D3, SGCB, SGCD, SH3GL2, SH3TC2, SHANK2, SHC3, SHD, SHH, SHISA4, SIM1, SIM2, SIRAL2, SIRPA, SIRPB2, SIRPD, SIX6, SLC10A4, SLC12A5, SLC13A5, SLC16A12, SLC17A6, SLC18A2, SLC18A3, SLC19A1, SLC19A3, SLC1A2, SLC22A16, SLC22A2, SLC22A3, SLC24A2, SLC25A10, SLC25A18, SLC26A5, SLC27A6, SLC2A10, SLC2A14, SLC2A2, SLC2A3, SLC30A8, SLC32A1, SLC34A2, SLC35F3, SLC35G2, SLC37A1, SLC38A4, SLC39A7, SLC43A3, SLC44A4, SLC4A11, SLC52A3, SLC5A1, SLC5A5, SLC5A7, SLC60A1, SLC67A1, SLC6A1, SLC6A12, SLC6A13, SLC6A15, SLC6A2, SLC6A20, SLC6A3, SLC6A7, SLC7A10, SLC7A3, SLC8A2, SLC8A3, SLC9A3, SLIT2, SLIT3, SLITRK1, SLITRK3, SLITRK4, SMARCA1, SMO, SMOC1, SMOC2, SMPD3, SNAP91, SNAPIN, SNCA, SNCAIP, SNCB, SNN, SNRPN, SNTG1, SNX33, SOAT2, SOCS1, SOCS2, SORCS3, SOX1, SOX11, SOX14, SOX17, SOX2, SOX21, SOX7, SOX8, SPACA3, SPAG16, SPAG6, SPARCL1, SPART, SPATA18, SPATA20, SPATS1, SPDEF, SPDYA, SPIB, SPOCK2, SPON1, SPP2, SPSB4, SRD5A2, SRI, SRPX, SST, SSTR4, SSUH2, ST6GAL1, ST6GAL2, ST6GALNAC3, ST8SIA1, ST8SIA2, ST8SIA5, STAC, STAC2, STAP1, STAR, STC2, STEAP1, STK33, STON2, STS, STX1B, STXBP6, SULT1A2, SULT1C2, SULT4A1, SV2A, SYCP1, SYCP2, SYDE1, SYN2, SYNDIG1, SYNE1, SYNGR1, SYNGR2, SYNGR3, SYT10, SYT2, SYT3, SYT5, SYT6, TAAR6, TAC1, TACR2, TACR3, TAFA4, TAGLN, TAL1, TAMALIN, TAS2R13, TBC1D1, TBX19, TBX2, TBX20, TBX21, TBX5, TBXT, TCAP, TCEAL2, TCERG1L, TCF15, TCF4, TCL1A, TCN1, TERT, TF, TFF1, TGFBI, TGFBR1, THBS2, THBS4, THPO, THRB, THRSP, TIGIT, TIMP3, TINAG, TLCD3B, TLR7, TLX2, TLX3, TM4SF4, TM6SF1, TMC6, TMCO5A, TMEFF1, TMEFF2, TMEM130, TMEM176A, TMEM176B, TMEM204, TMEM207, TMEM35A, TMEM59L, TMEM74, TMPRSS2, TMPRSS6, TMSB4X, TNF, TNFRSF10D, TNFRSF1B, TNFRSF8, TNFSF11, TNFSF18, TNNI3, TOM1L1, TOX2, TP53TG3, TP73, TPM3, TRDMT1, TRDN, TRH, TRHDE, TRHR, TRIM38, TRIM40, TRIM58, TRIM74, TRIM9, TRIP10, TRPA1, TRPC1, TRPC5, TRPM3, TRPV6, TSPAN16, TSPAN2, TSPYL5, TTC22, TTYH1, TUBB6, TWIST1, TXNDC15, UAP1L1, UBD, UBE2V2, UBE3B, UCHL1, UCK1, UCN, UCP1, UGT3A1, UGT3A2, UNC5C, UNC80, UNKL, UTF1, VAMP8, VAX1, VCAN, VENTX, VGLL2, VIM, VIPR2, VSNL1, VSTM2L, VSTM4, VSX1, VSX2, VWC2, VXN, WDR17, WDR72, WFDC11, WFDC13, WFDC6, WFIKKN2, WNT1, WNT10A, WNT2, WNT3, WNT3A, WNT6, WNT7A, WNT9B, WRAP73, WRN, WT1, XAF1, XBP1, XDH, XPNPEP2, ZBTB8A, ZFP41, ZFP42, ZHX3, ZIC1, ZKSCAN7, ZMYND8, ZNF132, ZNF154, ZNF177, ZNF215, ZNF22, ZNF232, ZNF264, ZNF266, ZNF280B, ZNF285, ZNF300, ZNF354C, ZNF366, ZNF385D, ZNF445, ZNF454, ZNF502, ZNF540, ZNF541, ZNF560, ZNF574, ZNF577, ZNF660, ZNF662, ZNF677, ZNF710, ZNF77, ZNF80, ZNF804A, ZSCAN12
Column: 40064_2016_2235_MOESM1_ESM.xlsx-Table_S3-SYMBOL

Paper: PMC4870487 (part 1 of 2)
